Paper: PMC11951866
Gene lists read by software from the paper's tables and supplementary files (Rummagene). Names were converted to human gene symbols, whatever the organism studied; row order is not kept.

Column: mmc1.pdf-1-Unnamed_1
Genes (46): CBX5, DPYSL5, PPP2R1A, ADCY1, NT5DC2, NHERF1, PAICS, RAVER1, ADCY9, GNA11, HMGA1, UNC5A, DVL3, PLEKHG2, UBFD1, PROSER1, SHC1, PTPRS, TPP1, ATXN2L, UBXN2B, SDC3, PTPN23, SOX12, CCDC3, MYO19, SEPTIN3, CTDSPL, CDK16, SHISA5, CELSR2, DBNDD1, NCOA6, TRIM14, NUP214, ZMIZ1, CABLES2, EPB41L4A, NAV1, SLC43A3, RAB8A, SLC35A4, ARHGAP1, PLBD2, TUBA1B, R3HDM1

Column: mmc1.pdf-2-TMEM201
Genes (46): ICMT, TBC1D24, TSC2, SCN3B, PPP1R10, ZNF483, SLC25A23, UBAP2L, PALM, ARID1A, TP73, SRGAP2, FBXL20, TUG1, CPNE2, CCDC134, CRTC3, PHACTR4, RALGPS1, IQGAP3, BANF1, ADGRL1, SLC41A1, MAN2B2, ANKRD17, MBD6, ATN1, ZNF385A, NHLH1, EPB41L3, MYD88, PI4KA, MUC1, ZNF611, MTCL2, DCAKD, NPLOC4, CDCP1, CSRNP2, ZMIZ2, RNF157, PRR12, SIPA1L3, POMK, DAG1, LPCAT3

Column: mmc1.pdf-3-FOXK1
Genes (46): TGFBRAP1, UCP2, SLC6A3, GNAO1, SHANK3, RAB1B, MUC4, ANKRD13A, ZBED3, SCMH1, SAMD4B, HUWE1, FOXP4, GYS1, JUP, KAT7, FLNA, STXBP1, TLE2, KCNAB2, AGPAT1, RNF26, SREBF2, ZNF280C, TEX261, NFIC, ALMS1, BRD4, SRC, NYNRIN, PIGU, PRRC2A, POM121, VPS39, KSR2, MOB3A, ACTMAP, UBR4, BAG6, MRPL37, PLEKHM3, PCLO, SLC38A12, KIF3C, ZSCAN22, CNTNAP5

Column: mmc1.pdf-4-NCAM1
Genes (47): FBXL7, SCAMP4, SAP130, KCNH2, PHF1, FMNL3, SCAP, FTL, ITPK1, SLC8A2, NUMBL, CNNM3, NFASC, DCHS1, DGKZ, TMEM94, CLUH, SYT7, SCGB2A1, MXD4, CPNE1, HNRNPUL1, SRRM2, ABCA3, HID1, KPNA6, SPTBN1, IQSEC1, MLF2, WDFY2, SIK2, MAST3, WNK2, ZNF574, FOXRED2, KCTD13, RAB3B, ZNF488, RTL8A, SLC16A2, TOM1L2, ATF7, PPP1R13B, CELF5, CCDC92, TMEM151B, AP1M1

Column: mmc1.pdf-5-MLXIP
Genes (47): ABHD2, NECTIN1, HTT, BLOC1S3, PRDM11, B3GALT5, RNF123, NAV2, MFAP4, C1QL1, TMEM121B, IGF1R, TIAM1, NUP210, ZER1, ESYT1, SLC22A23, NSMF, PIP5K1C, PACS1, KIF1B, PRKCB, FASN, FAAP100, RTL8C, SP2, KIF18B, ADGRG1, BSN, AAR2, GRINA, ZNF213, TMEM63B, LINGO1, CFAP263, GRIN2D, FGD1, MEF2D, SSBP3, CIZ1, PCNX3, FURIN, GRK2, CNFN, INTS1, PFAS, BMP8A

Column: mmc1.pdf-6-AC116317_1
Genes (37): ITPR3, MARK4, ELOVL1, CBFA2T3, TBL3, VPS52, LMX1B, BCL9, ACTN1, RAB36, PXN, MED16, RARA, NRBP2, CUX2, NRIP2, CADM3, TRIB3, NKAIN1, QARS1, LMLN, TECR, ABCA2, SECTM1, FNDC10, MAST1, GLB1L2, RNH1, ATP13A2, CAD, MBOAT7, LZTS1, GAPDH, SKI, DPAGT1, S1PR2, AHCYL2

Column: mmc1.pdf-15-AZIN1
Genes (33): SLC4A10, STARD3NL, CLTC, TAOK2, MYPOP, GIT2, RAB6A, MLF1, NPHP3, GCG, WDR20, CD19, COBL, TTPAL, GLRA3, UBXN10, NOM1, ST8SIA2, USP9X, ERO1B, BTN1A1, DNAJB12, HOXA2, ZNF827, ARIH2, RXRG, NAA60, COA1, PDZD9, OSBPL10, DAZAP2, BPHL, RHOBTB1

Column: mmc1.pdf-16-HIST1H3E
Genes (31): MIGA1, MCCC2, RCAN2, EPYC, FAM20A, PTHLH, POU4F2, RADIL, IFT43, MIDEAS, TNKS2, ACP2, IPO11, CLP1, PDE7B, CELSR2, PNMA2, NR1I3, EEIG1, SGCB, PAPOLA, DCUN1D1, CFAP300, MAX, SERPINE1, FCRL6, SEMA3A, ARID1A, PABPC1L2B, PCDHGC3, TRIM8

Column: mmc1.pdf-17-ADH5
Genes (33): ZMIZ2, SLC27A5, AGRN, CDH6, ARHGAP31, CRHBP, HAPLN4, NME7, LARP4B, COL4A6, METTL6, FTH1, MED15, LSM1, BBS7, ZBTB43, POLR3D, DAO, KIAA1143, FAM234B, MUC1, ZNF568, NPY5R, MMP8, GOLGA5, IGSF11, MAU2, FOXP1, MED18, SLC39A7, MANF, OR7G3, TOMM5

Column: mmc1.pdf-18-NFIX
Genes (31): VSTM2L, KCNE2, HSDL1, DOCK9, PRICKLE1, PEAR1, NODAL, RPS3A, PCBP2, DNAAF1, C16orf46, SMIM24, RHBDL3, GEMIN6, TRAF6, ERCC8, ZNF791, ORAI2, TKTL1, ITGB3BP, IL17RA, RAB33B, SIAH2, DYNC2I1, PTCHD4, TNNI3K, CHCHD6, TBCA, CSN3, PDZD11, TNFRSF13B

Column: mmc1.pdf-19-LOC644686
Genes (33): CRIPT, SMIM7, ACSM3, CANT1, ARHGEF11, GPT2, DNAJB1, HOXA9, BCL2L11, EEIG2, CSMD1, C12orf60, SCOC, ZNF354B, DPP3, PODNL1, MED31, SMARCA2, ORC5, H4C2, ESYT3, ANKRD55, ZNF578, HOXC10, INKA2, ATP1B2, SREK1IP1, MRO, EFHD2, RASEF, ITGA8, SLF2, AIRE

Column: mmc1.pdf-20-ZNF462
Genes (32): RTF1, WASHC5, PRKX, SOX18, ABHD13, GPR35, MMD2, CPNE4, ZSCAN32, ARHGEF2, SGK2, TMEM231, PPP1R1A, EBF3, GUCY1A2, BBX, SRPK2, DNASE2, DIP2A, TAS2R40, DRC2, TRMT10C, FUT8, IFT22, PSMA5, B3GALNT1, SRGAP3, BET1L, NKX2-5, TBC1D16, TFCP2L1, DPY19L3

Column: mmc1.pdf-22-INSIG2
Genes (31): QDPR, TCF12, PHF12, RHBDD1, WDR27, NDUFA5, BTBD9, STAT3, ADGRA1, VMA21, SLC30A7, CLEC4M, MPP3, EFCAB6, CUL2, CR2, KCTD15, PADI2, FBRS, RMND5A, TTC9B, ANKRD37, STAC3, TRMT9B, KCTD14, BOLL, FAM222B, TMEM266, LZTS1, NT5C2, WAC

Column: mmc1.pdf-23-TDRD9
Genes (35): MIA2, CDH4, CCDC167, RDH13, RLIG1, FRS2, PLEKHH1, CCT4, JAM3, ZBTB3, USP45, M1AP, IQCF3, LEPR, TXNDC9, AFDN, TMED10, SNX5, QSOX1, WDR59, SMIM26, CRLS1, LMO4, REPS2, GOLM1, NRDE2, WDR33, HSDL2, SLC6A6, SLC35B4, PPP1R17, TTC29, TSPAN14, GRIN2A, GLP2R

Column: mmc1.pdf-24-TGOLN2
Genes (28): SUOX, THBS4, CALCR, TTC8, BHMT, NTS, SLC25A37, CLXN, DNAJC19, NTSR2, SLC4A4, COMMD2, GATB, DPF2, SCAND3, MMP15, DCUN1D4, HYDIN, LGI3, TIGD4, ST3GAL4, DNALI1, LGALS14, MPC2, NFIC, MRPL52, BCLAF3, EPPIN

Column: mmc1.pdf-25-B3GNT2
Genes (32): RBM26, WNT2, EBF2, SLC20A2, IL33R, DCDC1, BTBD17, TMEM127, TRPV6, RGSL1, MUC12, DCAF13, THADA, SP2, ELL, FAM13C, STX6, SRMS, WIPF2, C6orf89, SSC4D, SLC16A10, KCTD5, IL1RAPL2, MYRF, ATP6V0C, GABRG1, EXOC4, HIVEP1, PYDC2, SPTB, FUNDC2

Column: mmc1.pdf-26-PCF11
Genes (26): DMRTA2, MYNN, PDE10A, SOX5, LRRC8A, SLC44A5, CARMIL1, CPA2, GLG1, KLHL41, MAST4, RABGEF1, CNIH1, KCNE1, ACER2, ZFAND3, OR2C3, GABRA2, AKT1S1, SOCS2, GALNT5, PDPR, KBTBD12, CYTH1, ZFYVE1, ATP11B

Column: mmc1.pdf-27-COL5A3
Genes (28): NDUFA13, FCAMR, PRMT2, SGCE, NPTX1, ARHGEF10L, SPR, BARX1, IGF2BP3, ZFHX4, TSPAN1, GRB2, GPR135, NR0B1, TPM3, TRIO, FGF14, SUSD6, DCTD, SUSD1, UBE2G2, MAGI3, TAS2R3, GRAMD1B, DEFB123, GPR155, ITPRID2, ALDH8A1

Column: mmc1.pdf-28-RGS2
Genes (34): FLT4, PKN2, GBF1, BNIP3, MIX23, C20orf202, LPCAT3, PDE1B, SOX13, MRPL47, ZNF516, MRS2, FAM168A, MAPKAPK2, THUMPD3, TMEM184B, MECP2, CREBRF, SHH, GARIN4, GABRA5, SOX30, PRPF6, DCDC1, PPIL6, B3GAT1, INSL4, SEC14L2, SYT11, IFT56, CHL1, SLC1A1, ZNF430, NRP1

Column: mmc1.pdf-29-ERCC5
Genes (30): SNED1, SRPRB, CETN3, FNDC9, AMACR, TRIM51, PDXDC1, UTS2, LRRC4, HTR6, TFF3, DNAAF4, ANKRD46, SLCO4A1, CCDC70, FNIP1, GCGR, PLA2G2A, KDM2A, CIC, IQCK, CEP83, KIAA0513, OLIG2, ZNF75D, PDGFB, DLGAP5, SERINC2, FAM114A2, GSG1

Column: mmc1.pdf-30-BHLHB9
Genes (38): IGF2R, MMD, RNF6, VGF, LRRC34, FMNL3, MYBPC1, SUN1, TMED4, ZNF385B, SPMAP2, APOB, OAF, LCT, UFSP2, TCOF1, DDX52, SLC30A4, ABHD2, PM20D2, PTCH1, PHF5A, SPCS3, CFAP210, EMID1, DDHD2, FAM78A, SORCS2, PEG10, TNRC6A, PIRT, SAG, SEC22C, CST9, DDX18, SLC22A15, SIX6, FOXI1

Column: mmc1.pdf-31-AASDH
Genes (19): C8orf48, VPS11, STC1, COBLL1, CLSTN3, IKZF4, ETFBKMT, IZUMO2, CLCN2, PCNX3, SKAP2, UFM1, HSPA1A, ITPRIPL1, SLC25A34, TMEM53, LRRIQ1, CACNA2D4, GREB1

Column: mmc1.pdf-32-NRAS
Genes (35): COBLL1, NFIL3, CSDC2, G3BP1, VAV1, KIF15, LPGAT1, DNAJB1, BMP3, ZNF329, HDHD3, ST3GAL4, MMP15, BRCA1, POLA1, BARD1, SH2D3A, IL1A, EZH2, POFUT2, CTNNBIP1, TSC22D4, MPPED1, RFC4, RGS4, ELL3, FXR1, ACAA1, EEF1AKMT2, RBKS, CHTOP, BTBD3, BACE1, PCLAF, LCT

Column: mmc1.pdf-33-ATG2A
Genes (31): CASQ2, EXO1, UCP2, ARFIP2, PTBP3, PLCE1, SPTBN2, TNPO3, SLC61A1, GPC4, EIF1AX, MOB1A, COIL, NMU, FLT1, FER, ZCCHC14, PPFIA3, ASAP2, AQP3, TOP2A, TNFRSF1A, CDK5R2, ZNF467, SNX24, PUS3, NLRP1, AIDA, DESI2, OSBPL11, ABCB9

Column: mmc1.pdf-34-LMNB2
Genes (36): PSRC1, PTRH2, EML3, ATAD2, ME3, POLQ, DLGAP5, PPARA, PPP2CB, MCM2, RRM2, PHF20, CCDC85B, RBMS1, GATD3, NEO1, GNAI3, GABPA, KRT85, ZBTB18, LRIG2, HNRNPA0, FIRRM, SUZ12, NDUFV1, MYBL1, CEP55, KIF11, KIF23, MTMR2, TBCE, SPRY2, CUEDC1, ATP1B3, PPFIA2, MFN1

Column: mmc1.pdf-35-XPO1
Genes (35): LSM14A, VDR, THRB, SERPINE1, RAD23B, APRT, MSRB2, MCM4, TLE3, SFPQ, KCNH2, NSUN5, TOLLIP, SH3YL1, AKAP13, MEX3C, PELI1, ARHGAP24, CBS, PSKH1, SLC28A3, NEDD4L, PGM5, KIAA0513, ASB13, ASXL3, DDN, CLCN7, MAP3K12, ERCC6L, SAFB, NUSAP1, ZNF536, PCDH17, ADARB1

Column: mmc1.pdf-36-RREB1
Genes (41): INTS1, SRSF1, CSNK2A1, DRC8, SELENBP1, WNT10B, EIF5, LTBP3, DCP2, PTBP1, RPS6KB2, TADA2A, RARG, MAPK14, KIF4A, PARD6A, ST14, RNGTT, CCNA2, SSTR4, FNDC11, DSCC1, PAAF1, MIS18BP1, ANP32E, DMD, VEGFA, NOX1, PFDN2, RWDD2B, HIF1A, FBXO34, CXCR4, SDCBP, ZNF211, C1QTNF1, COL9A1, TNFRSF25, ELOA, CDYL, SLC13A3

Column: mmc1.pdf-37-CX3CL1
Genes (30): ACADSB, SLC68A1, DHRS12, SMARCD2, FUS, CELF2, APBB1, ALOX12, LRCH4, DYRK4, RAB40B, TBX5, MXRA8, ZNF274, CYFIP2, PRKDC, FBXO5, ANKRD27, TUBB, CCT6B, ATP5F1C, AASDHPPT, SPDL1, NBL1, PDPK1, CDCA8, RESF1, ZNF710, CYP3A43, TP53AIP1

Column: mmc1.pdf-38-HIST2H4B_HI
Genes (23): CHPF, RNF123, TNFRSF1B, INTS5, NAA40, RABEP1, MUC1, DNAJC13, KPNA2, ATP6V0D1, PRKAR1B, ZBTB44, ADCY9, IDO1, WHRN, RNF115, PRKCH, RELA, ZNF682, CKS1B, CCNL1, GTF3C1, SOX15

Column: mmc1.pdf-39-SLC7A9
Genes (34): GLUD1, RNF38, GRK3, SIGMAR1, MRPL28, SART1, SLC37A4, TAF5L, C21orf91, UBXN2B, GRK6, KLHL12, CENPE, UPF3A, TMEM80, IL23A, EIF2AK3, ARF3, EXT2, SLC29A3, HDAC2, UBE2G2, LMO1, PPP5C, MAST2, DHPS, SCML1, RSL1D1, NAGPA, PPP2R1B, SMS, SH3GLB1, MRPL23, MAP2K5

Column: mmc1.pdf-40-ADGRL1
Genes (30): PARP2, CCNB1, PLK1, GPS1, NOTCH2, KPNA4, CBR4, SNRPB, NPTX1, PLPP1, DNAJC4, ADAMTS1, TMEM134, FARP1, VEZF1, FKBP15, TUBGCP3, CFAP410, GOT2, TFAP2A, HMGN4, KCNA5, RANBP9, PTGER3, GPR137, HOXC6, ABI2, NFX1, FA2H, UBXN7

Column: mmc1.pdf-41-MFN2
Genes (30): RAP1GAP, TMEM41B, ERP44, BASP1, GMPPA, RXRA, LARS1, NDST1, TGFA, SLC35A2, TNF, FES, EPS8L2, PPP3CA, MAP3K11, ACAN, NDUFS3, OGA, CEP72, CEP164, TCF3, COMT, B3GALT2, TESK1, SAP30, CRLF1, GINS1, PSMD13, N4BP3, DLG1

Column: mmc1.pdf-42-ZNF235
Genes (37): LCMT1, SLC29A1, HSPBAP1, TRIM66, PRSS53, HMGN1, NISCH, DR1, TFF2, DDX3X, SLC23A2, LSM6, TERF2IP, CDV3, FBXO2, TMEM53, DNMT1, CNKSR1, ENPP2, ZFR2, PTDSS2, HNRNPM, SOX18, WWOX, RACGAP1, TBC1D31, CCDC40, TMEM47, DGKZ, PPP4R1, SMAGP, RHBDD3, PKP1, PGAP6, HRAS, SERPINA1, AKR1C1

Column: mmc1.pdf-43-DOPEY1
Genes (41): ATP13A2, GATA2, ABO, CASK, METTL18, MTMR14, WLS, SAE1, SERGEF, GLS2, LAMA2, PLCL1, SLITRK5, ACSF2, PPP1R11, NF2, CHEK2, EIF6, GPR135, ADD3, CHD7, DNM1, APEH, ZNF24, MYO1C, ANKFY1, CYB561, CDH11, SUB1, ABL1, SLC29A2, FEM1C, TAF7, CWC25, OGFOD3, SNIP1, COL21A1, PIGG, LAMP5, CISD1, ERAP2

Column: mmc1.pdf-44-DHX8
Genes (34): SMARCE1, PRC1, PHIP, ABTB2, BATF3, PEAK1, PICK1, TCF7L2, SLC25A6, DYNLL1, RFPL2, PEX14, NQO2, DIAPH2, MAGEL2, KCNIP1, DTNA, DNAJA3, BAG1, UBXN1, ZNF174, BMP8A, TSSC4, LY6G6C, ZMIZ2, FAM89B, ZRSR2, MAPRE2, TECR, DMC1, INPP5F, TUBA4A, ZDHHC3, PTAFR

Column: mmc1.pdf-45-PRIM2B_PRI
Genes (33): TMED5, MXRA5, ZNF215, INPPL1, CTPS2, BCAT2, SYMPK, PCNX4, GOSR2, PIGQ, STUB1, GFRA2, MST1R, CA11, PPFIA1, H1-10, ENO1, PIR, OSBPL9, BMAL1, SPATA2L, PARP1, CCNB2, MAN1B1, DYSF, CHST8, PRDX6, KRT24, RAB22A, SMAD2, ZBTB3, CHSY1, PEX1

Column: mmc1.pdf-46-KNTC1
Genes (34): ESRRA, INPP5B, LRRK1, MLXIPL, NRBP1, CSPP1, MCF2L, HDAC7, RIC3, RTN3, LIG1, DCBLD2, GALNT6, CBX6, GALT, CACFD1, GFRA1, ZNF45, GLB1L2, CAMSAP2, GABPB1, KBTBD2, CDC25B, FLOT2, HAMP, KLF12, ATP6V0C, GDAP1, SOX11, CDK1, ZNF227, PSEN1, DNASE1L2, METTL4

Column: mmc1.pdf-47-TAF9B
Genes (30): RFNG, DONSON, CACNA1E, MYCT1, CNIH3, SLC16A5, STAG2, GOLGA2, MARCKS, IL6ST, PRKCB, SIRT3, TTC27, RINT1, SAXO6, NRP1, MACROD1, DERL1, SOX4, PCSK7, SETD1B, ITPK1, SQLE, CORIN, MAT2B, LETM1, DCAF7, RCOR3, POSTN, SEC23A

Column: mmc1.pdf-48-NPR3
Genes (35): TNC, AKAP11, SORBS1, ATP6V0E1, PHF1, NENF, SPAG1, CD47, CYP1B1, MLX, IFT25, PCM1, TIAM1, S100A3, NFATC1, BSPRY, SLC25A37, CBL, HNRNPH1, CLDN7, ARMC8, P4HTM, MRPL39, CCKBR, DAZAP1, ZFP37, ATG9A, PTTG1, FEV, TTLL7, TDP1, TRAM1, SLC38A7, AP1S1, BPNT2

Column: mmc1.pdf-49-IER3
Genes (36): DEPDC1, ANAPC15, KMT2A, DDX39A, CREM, PLD3, CDKN2D, FAM90A1, TRIM44, KIF20B, PLEC, MADCAM1, HMGB2, ANKRD10, ATP2B2, RAB2A, ALOX12B, CRY2, CDCP1, RPS6KC1, ATP10B, AMBRA1, MOXD1, SDC3, ATG13, TOMM70, POLD4, COCH, B3GALNT1, WARS1, NCAPG, RITA1, CCDC28B, CBLN1, ZNF337, MYCN

Column: mmc1.pdf-50-IL2RA
Genes (31): F8, ZFR, RFX2, DOLK, PINK1, FNBP1, HSPA6, AMFR, PPP2R5E, LTBR, CPAP, PLAGL1, RAB27B, SPART, ARIH2, ZDHHC24, MOCOS, MRPL17, MRPL13, RAD51D, CDC5L, SLC39A8, AFF1, LMAN2, THY1, PCDH9, NPRL3, AASS, ENPP4, RPL27A, FBLN2

Column: mmc1.pdf-51-ACOX3
Genes (32): CFLAR, STAU2, SLCO2B1, KLK10, CLIP2, TRAPPC2L, PGM3, CYP27A1, SYNRG, POLR2K, PDS5B, TTR, CROCC, KXD1, SYNJ2, PLCB1, RPLP2, FGF2, TMC5, RPS28, DAZAP2, ZNHIT6, GNAS, GLT8D2, CCDC102B, MTMR6, SAMD4A, CUZD1, MMP2, KIR2DS1, RND3, ACBD4

Column: mmc1.pdf-52-PRPF19
Genes (28): GATA3, IL33R, MRPS34, GRIN2C, HSPA4, SOS2, RPS25, ILF2, TBC1D8B, CDKN1B, NEMF, FUT6, SCG5, ARF6, CES3, ANKRD26, RETREG1, TMEM9B, FERMT2, POU2AF1, SHCBP1, PTK6, NSD2, ARHGAP4, RUSF1, CRYZ, MICAL1, SNX4

Column: mmc1.pdf-53-BTBD18
Genes (29): SIL1, ZNF302, NUP205, CTSF, NUP62, TMPO, PEX16, GRAMD1B, ELK1, LPCAT4, CERS4, KIF14, SMG9, ROBO3, CCNJL, AGTR1, PTPN3, DUS1L, TGIF1, SKIC3, KCNMB3, ASPM, PDK2, SMC6, RBM8A, H2AZ2, GH2, HMGB3, PTGS1

Column: mmc1.pdf-54-GH1_CSHL1
Genes (37): PIK3CA, CEP135, CD24, AMPD2, EPHX2, CRLF3, RHOBTB3, TRAK2, AHCTF1, SETD3, PHLPP2, VPS11, DIO2, GTF2H1, CDC25C, CSH1, RAB15, ZMYM1, DNAJB12, SLC35F6, HIP1, HNRNPC, CENPI, COX4I1, RABEPK, CEACAM4, FUT2, MELK, ITCH, ATAD5, PKP3, OR2H2, CYBA, PMAIP1, ANTKMT, HOXC10, RAB14

Column: mmc1.pdf-55-ITGB3BP
Genes (31): TNK1, CDK2, UBE2C, LMNB1, CD44, SPDEF, ELOB, ZNF512B, PRG2, ZNF146, COL7A1, MCF2L2, FBXW11, PDLIM5, SLC12A8, OSGEP, TTK, CASP10, CD58, ALMS1, CHAD, EI24, CEP152, PAEP, CHD3, ZSCAN16, STON1, SEC14L1, TYMS, NXPH3, PPFIBP1

Column: mmc1.pdf-57-CDCA3
Genes (36): FOXJ1, STUM, HOXC8, NEUROD2, F2RL1, TRAPPC6A, GDF11, RLF, DLC1, AURKA, NAALADL1, ITFG2, KERA, DLG5, GRK4, RELN, TCTA, DESI1, MAP2, ARFGAP2, KIF2C, HOXC4, OPTN, PITRM1, PRKD3, NUAK1, PAK2, WNT6, BTN2A1, HYAL1, DLAT, ILF3, FANCI, STC1, LPCAT3, ETFB

Column: mmc1.pdf-58-PTGIS
Genes (34): LAMB1, NRGN, MSRB1, KATNA1, CCDC51, PDLIM2, PSMB2, SLIT2, KCNJ2, IGFBP3, ANKRD6, C7, RAB28, TM7SF2, UROS, FXYD3, PLPPR2, KLK11, ASF1B, QKI, ITPR1, ECT2, LMF1, SLC25A12, JCHAIN, HIRA, TSPAN4, RAD21, OGFOD2, NCAPH, TXN, PHC3, S100A5, ATP2B3

Column: mmc1.pdf-59-ING1
Genes (29): KIF20A, NCOR2, STRA6, POU4F1, GARRE1, CDKN3, VAMP2, GPRC5B, UXT, MANBA, BBOF1, SRSF3, LRPPRC, TAOK2, VILL, SIAH2, SMUG1, NDRG3, CCDC86, PDIA2, CHKA, PTCH1, ABCG5, FMO3, VAC14, NPY1R, GORASP1, CAPN1, COPB1

Column: mmc1.pdf-60-CXCL1
Genes (32): TRAF5, MAPK6, DST, MDM2, CDKN2B, PRKCI, GGT1, GLT8D1, CLIC4, ZNF318, LGALS3BP, OBSL1, CRYBB1, GGA2, PRKCD, GPX2, ZNF250, USP19, ABHD3, ARHGEF28, DDX25, ITGB4, IL11RA, MED1, ZNF234, MTSS1, BPHL, BAD, LIAS, ZWILCH, NCBP2, NDUFA10

Column: mmc1.pdf-61-PNPLA2
Genes (27): N4BP1, MAP3K7, CARD8, YWHAQ, PRPSAP1, CEP70, TUBGCP2, HIPK1, ACYP1, RPL23, REM1, MAPRE1, FZD5, RNF128, PSME4, HNRNPA2B1, SET, CXCL11, RBM48, GABRB3, PHTF1, DPY19L4, GTSE1, TENT4A, ECM1, EDNRB, PHB2

Column: mmc1.pdf-62-SUZ12P1_SU
Genes (35): BTG1, YBX1, UPP1, CDIPT, ADGRE1, SAMM50, MTNAP1, ITGA3, ANAPC5, LGALS13, ACTN2, NDST3, KDM2A, ELK4, ITGB1BP1, SLC67A1, DHX9, CCDC57, SORBS3, LMO3, NKAPD1, MRPS14, TMED3, FTCD, CXCL9, TUT4, AGO1, NAT1, TBL3, BIRC5, MYD88, ALG6, ZFHX3, PPP1R3D, CRYBA2

Column: mmc1.pdf-63-PRPF18
Genes (32): CDK12, SGSH, GNAZ, MTOR, KIFC1, TELO2, ZNF273, KCNN1, PSMD8, VAX2, TULP3, TMX2, NT5DC3, RHOQ, MYLIP, TRIM68, MADD, CKMT2, FECH, SUPT16H, POLR3C, PHF8, PATZ1, MRPL12, NCOA2, CYP3A5, RBCK1, RUNDC3A, CDC20, NSG2, TMCC1, JUND

Column: mmc1.pdf-64-MIR6513_TMB
Genes (32): SBNO1, ADNP2, PKNOX2, PCNX2, S100A6, PBLD, ARAP1, C3orf52, VEGFB, GALNT3, TPH1, TNPO1, FBXL7, RFX3, HSD17B12, CEP43, ANKRD28, OGFOD1, SNRK, GSTP1, KREMEN2, CDKN2A, SMPDL3A, ABCG1, B3GAT3, IFT57, MMP11, HMOX2, VPS51, FMO1, ETFDH, MAPK8IP2

Column: mmc1.pdf-65-HSDL2
Genes (37): TAF4, CCN6, BUD23, MTF2, FBXL12, MAN2A1, KCND1, TGM5, URB1, CABYR, CENPA, CLP1, NANS, ZNF202, KATNBL1, PDLIM4, OSBPL2, RABEP2, EXOC7, IZUMO4, COMMD10, RHOT2, PSIP1, MTFR1, UBE2B, E2F8, CFDP1, FTO, RUBCN, THRA, TRAP1, TIMELESS, TRMT2A, RAC3, ZNF276, NUP188, FAM168A

Column: mmc1.pdf-66-CYP2E1
Genes (35): RASA2, COL5A3, ATG7, TENT5A, KIF26B, PLPP2, NBN, PQBP1, CLOCK, METTL8, NXN, RTCA, BICD1, OIP5, SHB, RBM5, IQGAP1, BMAL2, RAB40A, POLR2L, UBE2V2, RAPGEFL1, KPNA1, PSMB9, THAP12, RAB3D, DTL, BMP1, SRP9, STK16, MSL2, PNMA3, SCYL2, ZSCAN9, TINF2

Column: mmc1.pdf-67-SRPRA
Genes (40): B4GAT1, TAF10, HNRNPDL, PDK3, ADAMTS5, PLA2G12A, DNAJC16, PTTG1IP, PKIA, PAX6, LHX6, MCC, GUSB, SMARCA2, SDHC, PRDX1, DEK, LYPLA1, DNPEP, PBK, NDST2, STAP2, ASAP1, CYFIP1, GZMB, PCLO, GRIN1, ANO3, GTF2E1, ATP5ME, IL1B, BUB1B, CYP7B1, SLC46A3, HIKESHI, SPRY1, GRB7, CENPU, SERPINA6, OXT

Column: mmc1.pdf-68-LINC00965
Genes (32): UAP1, SNX3, C1RL, TUSC2, ATF6B, C1D, ROCK2, HNRNPH3, RFXANK, ZNF230, ARHGAP11A, TUBB4A, EPHB6, SMIM7, TPRKB, ZNF267, RWDD3, RNF40, AGFG2, HMCES, IFT38, RNF121, DDOST, MINDY1, RBM23, PRKRA, PCMTD2, UBE2S, KIF13A, ZMYM6, ERAL1, AGRN

Column: mmc1.pdf-69-SLC26A2
Genes (35): F12, ADGRL2, LTBP1, WDR47, COMP, COL6A1, AZGP1, BDH2, ZNF155, VSNL1, NDN, RPS20, TUBD1, PARD3, RCN3, TOPBP1, NR2F2, PAM16, MRPL9, NOS3, USP7, CHD1, IGSF3, SLC17A4, VIPR1, SPMAP2, AP1M2, CDC42BPA, ZNF468, VASP, EMX2, PIK3R3, SLC1A1, ANGEL2, ATP2C2

Column: mmc1.pdf-70-SIK1
Genes (33): ZFP69B, MYL5, BTG3, BAZ1B, EFCAB11, AZIN1, GDE1, TALDO1, SLC43A1, CENPN, SLC7A4, LRRC15, ELAVL3, NIPAL3, TCF4, TP53BP2, PDHB, NGDN, BAP1, TGOLN2, S1PR1, MKI67, ORC6, CSE1L, TSKU, CSNK1D, SEL1L, ADNP, APOLD1, TSC2, GADD45A, PFKFB2, NAT9

Column: mmc1.pdf-71-LOC10272419
Genes (36): SDC4, SH3GL3, ELMO3, SLC35C1, PSMC2, CTR9, PRKAR1A, PRAME, PYCR1, PNPLA4, TGM2, COX11, KHDRBS3, SYBU, GGT1, PADI2, ATG5, KLHL7, TUG1, FGF18, PXDC1, SYNE2, CYB5R1, TSGA10, KCNC4, COX20, NAMPT, CTTN, CHPF2, SPRED2, NMT1, RBM19, RAB3GAP2, FOSL1, TCF25, GPATCH1

Column: mmc1.pdf-72-MAGIX
Genes (38): AHR, HDAC2, CDH11, GSX2, SSPN, ADGRA2, MXRA8, ACER3, FZD2, RETREG2, SUGCT, MXRA5, ASPN, LFNG, SLC6A6, COL6A2, HELZ2, LEP, RBMS3, PDE4A, NUMBL, THBS2, KRTAP4-11, SHFL, ZBTB45, ZCCHC24, NEK3, SCARF2, TMEM204, SPRED1, ITGBL1, CHPF2, DIO2, MAST3, RMDN1, GLI3, ZNF692, ABCB4

Column: mmc1.pdf-73-UQCC2
Genes (38): KCTD12, RASA3, SLC38A10, NAP1L4, SGO1, APOBEC3C, TGFB1, PDXK, BTN3A2, RNF175, SRPRA, ANTXR1, TGFBI, LAT, S100A4, SLC29A4, C1R, FBLN2, CLCNKB, PET117, B2M, MCTS1, CCDC80, ZNF346, PIK3CA, ZNF546, LGALS8, GXYLT2, FMO5, PKP2, ABCB9, VPS33A, OLFML3, CAMKV, CCDC88A, CAP1, DDR2, PLEKHM2

Column: mmc1.pdf-74-IRF5
Genes (37): DICER1, AHNAK, MBP, GAS7, RASSF9, TMEM200A, FYRD1, PDSS2, IL13RA1, ZFP82, SH3RF3, WWC1, FCHSD2, KYAT1, FAS, ZNF646, TMEM117, TTPAL, CD47, CCDC81, API5, CCND1, MEIS1, H2AJ, VPS50, GNAI2, TNFRSF21, CALD1, SFXN3, HEG1, SPATS2L, SH3D19, TRANK1, THY1, SLC1A1, SZRD1, HMGCLL1

Column: mmc1.pdf-75-C21orf91
Genes (33): TRABD2A, CNTN2, RARRES2, NFATC2, ZKSCAN3, GRP, CDKL3, POSTN, ABCB1, PRICKLE1, KHNYN, FRZB, H2BC12, TMF1, CFLAR, TXNDC9, AKAP13, NFYC, CERCAM, EXOSC3, FAP, SETMAR, AGR2, BLK, GSAP, ADAM21, UBXN2B, SYK, LRSAM1, FAM174B, MEGF6, NFKBID, XG

Column: mmc1.pdf-76-TRIM56
Genes (33): OR1E1, CEP89, NBL1, IL1B, HIC1, SNX29, SULF2, PDPN, YWHAZ, BTN3A3, NECTIN2, BMERB1, CFAP92, TMEM151B, IL1R2, COMP, BTRC, CYP26B1, COL1A2, RUNX3, TPSB2, PCBD2, TSPAN12, HEPH, UPB1, MED15, C8orf48, GTPBP8, FGF5, IFNGR2, NMNAT3, CHAC1, FMNL3

Column: mmc1.pdf-77-KCNC4
Genes (31): COL11A1, CADPS, ZNF404, STXBP5L, WLS, DZIP1, EAF2, CRISP3, CHRNA4, NFATC1, HIPK2, TTC33, BTN2A1, RAB3GAP1, RNASEH2B, C7, F2R, TMC5, RMND5B, CEBPA, COTL1, TUBE1, ISG15, OR2L2, SIKE1, AIFM2, ASB13, ITGA8, VASN, NOTCH2, FARP1

Column: mmc1.pdf-78-SMAD4
Genes (31): SIRT5, ZFHX3, KIF6, NLRC5, DNAJC19, MCOLN2, RIN3, NUP210L, XAF1, SANBR, AP1S2, PTPN11, APOE, ZNF562, LIMK1, BOD1, CCDC80, CEP290, ZBTB38, MOXD1, LTBP2, GRIK1, TAS2R39, PRR15, ZNF358, RESF1, SOX15, FHOD1, ADAM28, TSPAN14, CD7

Column: mmc1.pdf-79-LRP1
Genes (30): MAP3K15, FBXL4, ABHD13, ZNF233, XCL1, SPON1, ATG101, ACTN3, DNAH6, ITGA4, ABCC1, GOLGA3, KDSR, FMOD, ADCY7, COA1, NOX4, ZNF383, WDR6, GPR68, SNRPC, TRAF3, FAM181B, MRGPRF, NUCB1, SULF1, FCER1A, ANXA2, ANGPT2, USP13

Column: mmc1.pdf-80-RASGRP2
Genes (33): KIAA0930, PARVB, LGALS3, WWC3, HAS2, PLA2R1, ZNF253, ALKBH1, C1S, RPS13, NFAT5, CDC34, SMPD3, KIAA1210, GIGYF1, ZNF844, PARP14, ST3GAL1, C5orf63, RBMS2, CYB5D1, CAPZB, KRTDAP, MYCBPAP, TMEM139, LAMB2, ZNF230, FANCI, DENND11, WFDC1, EIF4G2, ELF1, FAM20C

Column: mmc1.pdf-81-SLFN5
Genes (31): UVSSA, COPZ2, GRID1, DOK4, DKK2, RUBCN, PAPLN, ECM2, NDUFA3, GRB10, NLRP2, C1QTNF6, RAB7B, MTHFR, OGA, PTGDR, CLEC2B, LCA5, UNC13D, UQCRQ, AQP1, IL1RAPL2, LARS1, CHM, IFIT5, PPFIA1, ATP2A3, HID1, ANGEL2, TAP2, ZDHHC20

Column: mmc1.pdf-82-LINC00471
Genes (33): BNC2, MYOD1, EEF1AKMT1, TNKS2, TTLL11, PCDH18, MSL3, TRPC6, POLDIP3, RAB2A, ASAH1, CHD7, COL5A1, PARP12, NLN, DCAF8, FMO3, LRTM3, NPL, ADIPOQ, PPP2R5C, ZNF226, FOXN3, RFX2, PPP1R9B, MTDH, SMAD6, SERPINB13, RUNX2, ZNF93, ITPRIPL2, IHH, N4BP1

Column: mmc1.pdf-83-ZNF654
Genes (29): CLCN1, OR5V1, DNM1, HOOK3, TEX2, FNBP1L, POMC, EFNB2, NLRP7, ARRDC2, RAD51D, PPARA, P2RX7, CYB5B, URM1, LPP, SEPTIN4, CLDND2, CBX6, PRKCA, GATA2, SERPINF1, MICALL2, LMO3, EIF1AD, NACA, HOXB6, TRPM3, SEC61A2

Column: mmc1.pdf-84-PIN4
Genes (31): SLC19A1, MTBP, MCM3AP, MTF1, CST7, CELF3, PCGF5, CYP2E1, ARID3A, DYNC1H1, YME1L1, HMGN3, CIITA, GJD3, EPSTI1, CLMP, MDFIC, TNFAIP6, ISLR, CLUL1, PCIF1, HHEX, FXYD2, RELL1, DCAF13, KLF8, BTBD9, OPRL1, UMPS, NT5DC2, ATP9B

Column: mmc1.pdf-85-RDH11
Genes (34): RELCH, RNF166, VWA5A, LRRK1, GINS2, HNRNPM, TEDDM1, TULP4, HIVEP2, IGF1, STING1, LOC102724200, VIM, IFI44, DARS2, CSTA, DKK3, UBA5, PLIN2, CYP2R1, SH3KBP1, PRR5L, LARP1, ZNF775, ZBTB1, RHOF, RAB22A, PRADC1, BFSP1, SRGN, LIN28B, HERC6, ACRBP, RCN3

Column: mmc1.pdf-86-GABPB1-AS1
Genes (28): PPP1R21, TTLL13, ARAP3, KLF15, SYTL2, CST1, TRAPPC2L, ASMT, DEF6, RIBC1, WIPF2, MAMSTR, FAM219B, TMEM25, PYCARD, EPDR1, PREX2, PANK2, UBE2F, IFITM3, SLC25A35, ZBTB4, ZNF548, REC114, DOCK5, ANK3, CNTNAP2, HES4

Column: mmc1.pdf-87-TRBC1
Genes (33): ART4, HLA-G, RBMS1, AQP9, TAP1, CTSO, FUT6, IDUA, ANGPTL1, PARD3B, OR10H3, EDEM1, SIPA1, KCNAB1, MYO7B, RPUSD1, RIOX2, TBC1D16, DGKA, RORA, SLC39A13, EML4, RNF213, FAM222B, WNT10B, TTN, VSTM2A, VSX1, SNTG2, HRH4, AEBP2, ERICH1, FHAD1

Column: mmc1.pdf-88-PCDHA1_PCD
Genes (24): AGAP9, CALY, WNT5A, TRIB2, WDR11, SLC25A10, CPSF2, CDH8, PLAC1, CPVL, DEF8, OTP, GMNC, EFR3A, APBB1, CCR7, ABAT, NACC2, ANPEP, NLRC3, XTBD1, LRP10, PRDM2, R3HDM4

Column: mmc1.pdf-89-NDUFV3
Genes (28): PSG9, ARHGAP44, NOL4L, GASK1B, ZMIZ2, SLC25A40, SNAI2, TK2, DDHD1, OPRK1, LRG1, CROCC, DIRAS3, IL2RB, MAN2C1, ENPEP, ZMAT2, ZNF334, MTG2, HTT, KLC1, FNDC1, TMCO6, MAOA, RAB18, SNED1, TUG1, XPNPEP1

Column: mmc1.pdf-90-CACNA1E
Genes (25): ATP11A, MEIOC, GPATCH2L, EML3, FBRS, KCNN1, CCDC50, DOK3, UBE2U, PDGFB, GPR52, CXCL13, IBA57, TSHZ2, CDH6, GPR157, ARHGAP33, IQCB1, SENP5, SUPT3H, CKAP4, RND2, HLA-DQB1, ZNF174, ACKR5

Column: mmc1.pdf-91-FBXL14
Genes (31): WARS1, S100PBP, CORIN, CCL28, SLC15A2, ZBTB20, COL6A5, SHE, ME3, POFUT4, FAM163A, FAAH, FBXO9, USP4, ELFN2, IKZF3, SRL, PLCH1, EPHA6, CER1, KATNBL1, POU6F1, DUSP7, RALGPS1, RNF217, ZNF506, WIPF1, INPP4B, LAMC2, KLF13, KRT6B

Column: mmc1.pdf-92-ITGB5
Genes (31): LGR4, EXOC3L4, CDC14B, NT5E, ATXN1, NEBL, LUM, MMP2, CFH, RFX5, LAMP5, PDK3, PI15, PDLIM2, ZNF70, PRRX1, COL6A1, ZNF221, MCU, FRMD6, CXCL14, RGS5, LEF1, KLHL5, MRPL12, COL6A3, COL10A1, MARCHF3, AMMECR1, FNBP1, PCOLCE

Column: mmc1.pdf-93-ECM1
Genes (27): LRRK2, QTMAN, STARD13, SOCS1, EVA1B, PREX1, ZNF780B, CTSA, RASSF2, MSI2, NINJ2, COL5A2, FXYD5, KLHL20, BECN1, ZKSCAN8, ARL4C, CCN4, CHST11, ELK4, ARHGEF39, CHLSN, FLNA, CMTM3, TLN1, EDA, ZBTB42

Column: mmc1.pdf-94-STK10
Genes (31): ZNF530, EPHA4, NRP1, RPS15A, ELAVL3, GLIPR2, LRRC41, NAT1, MYOG, COL1A1, MSRB3, HSPA5, SMG9, ENTPD1, GGT5, PLXDC2, TBC1D2B, STX11, ZSWIM4, HLA-A, FAHD2A, LRRC17, IL12RB2, TMEM167A, FLT3LG, GUCY1A1, GPR21, SORBS3, DPT, ADRA2A, FBLIM1

Column: mmc1.pdf-95-COL6A6
Genes (31): HGD, MOBP, LMAN2, GRK3, LNP1, FNDC5, ZNF461, BMP1, LPAR1, SLITRK5, YWHAB, TSPAN11, H1-0, CRISPLD2, SYNC, SLC12A4, ADAM11, ABHD2, NUCB2, NUCLEOLIN, LAMP1, MTM1, RGS12, ZC3H10, MYO5A, KCNMB3, FAM171B, BABAM2, RCOR3, TMEM221, KIF24

Column: mmc1.pdf-96-GPNMB
Genes (36): GIT2, HECTD4, CH25H, MPPED1, PDGFRB, FAAP20, SLC25A37, FANCC, FABP4, EFHD2, DDX60L, STAMBPL1, GADD45GIP1, OSBPL2, AFF3, SLC6A9, SAMD9L, CAVIN3, HBB, GPR107, CYGB, BCL2L12, TPBG, TKT, ENTPD6, ENTPD4, CCDC116, ZNF17, CLEC10A, LPAR5, ZNF333, ZBTB26, MYOF, PALMD, BRINP3, APOA2

Column: mmc1.pdf-97-VDR
Genes (31): UBE3D, TIAM2, KALRN, DNAI4, MARVELD3, PPEF1, ZNF558, ING4, HTRA3, PTPN21, AGRN, S100A10, ARSK, CAVIN1, JADE1, MAPK1, SHISAL1, JAK2, PFDN4, CRB1, COL2A1, SPTLC1, ARHGAP17, PEA15, N4BP2L2, DCN, EHD4, NDUFS1, MRPS22, OLFML1, CASK

Column: mmc1.pdf-98-TRIM55
Genes (33): EIF4E, ATXN3, SLC2A10, COL7A1, PDLIM4, CENPI, PRKD3, DNAJC5, SUN1, LTBP1, SELENOM, SLC45A2, TRAPPC3, NPHP4, DUSP4, ZNF613, CHPT1, SEPTIN1, GLT8D2, PTGDS, TFE3, SAMHD1, APOL2, RHOJ, IFITM1, B4GALNT3, NAGA, USP9Y, ARMC6, SHISA5, C2CD4B, EMILIN1, COBL

Column: mmc1.pdf-99-LINC01149
Genes (36): CD99, PRDX2, BRWD3, SDCCAG8, PIK3IP1, DNAH14, FANCB, ZNF576, PROS1, CLASP2, CACNB4, AOC3, MMP11, ZNF473, PITHD1, PLXNC1, SPATA31G1, GSK3B, PLEKHA4, RIPOR3, ADAMTS12, ASB4, EDNRA, ABHD15, ZNF496, AKAP11, PMS1, PRTG, HLA-E, HRG, PMEPA1, MAP4, C11orf21, ABI2, GLIPR1, TASOR

Column: mmc1.pdf-100-LOC101927768
Genes (30): IRAG1, GRIK5, P3H3, TRAF5, NCOR2, SZT2, MMP19, ZNF831, CCDC77, TBC1D10C, AXL, HLA-F, LPXN, CCL21, PLD3, ZNF99, ENG, TRHDE, MAK, PGLS, EPS8L2, PDE10A, FOXO3, RAP2A, MAGI3, COL12A1, WFIKKN1, ALPK2, LCK, ADRA2B

Column: mmc1.pdf-101-DOCK8
Genes (29): FLI1, KRT1, GIMAP1, HAUS5, IGFBP4, THAP8, INPP4A, VAMP5, SEC23A, RAB3D, SLIT3, LAMC3, PLEKHH1, FCMR, GNGT1, CEP57L1, NCAM1, PPFIA2, GMPS, PHACTR2, SYTL5, RNF186, TBX2, NKD2, CLDN2, FBXO28, MEOX1, QSER1, MXRA7

Column: mmc1.pdf-102-ATN1
Genes (29): TRPV2, TRIM38, TMEM209, TRAF3IP3, IL16, SEC62, TAF8, LOC100653049, WIPF3, H4C13, NDRG3, SNX20, NECAP2, DGCR2, CCN5, ZNF469, ELP4, TPCN2, TSGA10IP, CXorf65, AKAP14, PIK3C2A, TWIST1, MEX3C, PHF11, TECTA, RIMBP2, SLC7A6, FGFR1

Column: mmc1.pdf-103-FEM1A
Genes (25): H2BC21, TMSB4Y, VWA1, EMP1, CLN8, SLC38A7, MX2, TFAP2A, UQCR11, PSMB8, FOXF2, CDKL1, ETS1, ATG12, JAM2, AKAP19, TLCD2, KLHL36, ATXN7, SNX13, MYL4, SCAF1, FOXI1, COX7A2, FBN1

Column: mmc1.pdf-104-MOB1A
Genes (18): SPTBN1, SMIM14, COL18A1, PTGER4, LRRFIP1, TBX15, SLAMF8, TMT1A, PKHD1, PGPEP1, MVP, REST, CHKB, CC2D2A, RNF207, IL2RG, TMEM174, SERPING1

Column: mmc1.pdf-105-Unnamed_0
Genes (7): FMNL3, UBXN2B, MUC1, TUG1, LPCAT3, ABHD2, ZMIZ2
